Paper: PMC8299698
Source: Rummagene, which extracts columns of genes from supplementary tables. Genes are given as human symbols even where the study used another organism, and not in the table's order.

Column: 12885_2021_8548_MOESM1_ESM.docx-1-Gene
Caption: included in our study. The detailed clinical features of the patients are summarized in **Table S1**  Additional file 1: Table S1. Clinicopathological characteristics of 83 MM patients from TCGA database. Table S2 103 mutation-associated ES events from 80 genes in MM. Fig. S1: Bubble plots of the top 10 significant survival-related AS events. Fig. S2: LASSO regression analysis was used to filter the modeling AS events from 3976 survival-related AS events. Fig. S3: A Kaplan-Meier survival analysis of OS between epithelioid and biphasic subtype in MM patients. B (Left) The distribution of risk scores between epithelioid and biphasic subtypes. (Right) The distribution of histologic subtypes between low-risk and high-risk groups. C The violin plot of correlation between risk score and clinical characteristics including clinical stage, gender, age, T stage, N stage and M stage. Fig. S4: A The distribution of immune infiltration level between epithelioid and biphasic subtypes. B Comparisons of the abundances of 24 types of tumor-infiltrating immune cells between low-risk and high-risk groups. C Comparisons of the abundances of 24 types of tumor-infiltrating immune cells between epithelioid and biphasic subtypes. Fig. S5: The Venn plot to identify the overlapped genes related to parent genes of 55 prognosis-related AS events and 103 mutation-associated ES events in MM
Genes (40): WDR35, SETDB1, SPTAN1, FHL2, HDLBP, LPAR2, XPO6, RPRD2, PTCH1, RAD51, NEO1, MSH2, RANBP10, NHERF1, NCOR1, C9orf85, LRP2, NIN, PEX5, CHD8, BAP1, ELF5, WDFY3, IQGAP2, IL11RA, SETD2, FCRL3, LRRIQ1, PPM1F, CPSF1, ASH1L, SAV1, SLC25A19, MAP3K9, SKA3, DNAH6, SLC3A2, DTWD1, TP53, NF2

Column: 12885_2021_8548_MOESM1_ESM.docx-1-Gene_1
Genes (42): GAS2L1, SKIL, SNRPA1, SUPT20H, STRAP, RELL2, KLHL25, SERINC5, RFC4, MEGF8, TDO2, POGLUT1, DPY19L3, SFTPB, EPB41L1, VAPB, RET, NF2, THADA, LOXL3, ATP13A3, EXTL1, SLC44A4, CCDC134, SETD5, BAP1, RHOT1, MICAL1, WDR53, RB1, CENPF, ST8SIA4, RTN4, WIZ, MEGF6, RANBP3L, CACNA2D2, PLXNB2, NMNAT2, SLC26A8, USP9X, SETD2

Column: 12885_2021_Article_8548.nxml--Gene_symbol
Caption: of AS events. A list of 119 SFs was obtained from a previous study [**3**]  Survival- associated splicing factors from univariate Cox regression analysisCSN3U2AF2INTS1PRPF8RBM3SRRTCWC25EFTUD2LUC7L2HSPB1SPENZNF131RBM7
Genes (8): SLC9D1, COPB1, HACD1, RASGRP3, PKMYT1, DUT, TMC7, PLEC

Column: 12885_2021_Article_8548.nxml--Splicing_factor
Genes (13): LUC7L2, U2AF2, HSPB1, SPEN, RBM7, SRRT, EFTUD2, INTS1, ZBTB35, RBM3, CSN3, PRPF8, CWC25
